Source: Rummagene, which extracts columns of genes from supplementary tables. Genes are given as human symbols even where the study used another organism, and not in the table's order.

Genes (212): ABCA1 ABCC8 ACE ACP5 ADIPOQ ADIPOR1 ADIPOR2 ADRB2 ADRB3 AGRP AGT AHSG AKR1C3 AKT1 AKT2 ALB ALMS1 APLN APOB APOE APPL1 AR BCL2 BDNF BGLAP BRAF C3 CARTPT CASP1 CAV1 CCK CCL2 CCL5 CD36 CDKN2A CFD CHI3L1 CNR1 COMT CPB2 CPT1A CREB1 CRH CRP CTNNB1 CXCL8 CYCS CYP17A1 CYP19A1 DDIT3 DPP4 DRD2 EDN1 EGF ENPP1 ERBB2 ESR1 F2 F5 FAAH FABP2 FABP4 FASN FGF19 FGF21 FGG FNDC5 FOXO1 FOXO3 FST FTO GCG GCK GH1 GHR GHRL GHSR GLP1R GNAS GNB3 GSK3B HAMP HCRT HDAC5 HIF1A HNF1A HNF4A HSD11B1 HSD11B2 HSPA5 HSPD1 IAPP ICAM1 IFNG IGF1 IGF1R IGF2 IGFBP1 IGFBP2 IGFBP3 IL10 IL17A IL18 IL1A IL1B IL1RN IL2 IL6 INHBB INS INSIG2 INSR IRF1 IRS1 IRS2 ITLN1 JAK2 KCNJ11 KL LCN2 LEP LEPR LEPROT LIPC LIPE LMNA LPA LPL MAPK1 MAPK3 MAPK8 MAPT MC3R MC4R MTNR1B MTOR MTTP MYC NAMPT NCOA1 NEUROD1 NFE2L2 NFKB1 NOS3 NOX5 NPPB NPY NPY2R NR1H4 NR3C1 NTS NUCB2 PAX4 PCSK1 PDCD1 PDX1 PIK3CA PIK3CB PIK3CG PIK3R1 PLIN1 PLOD2 POMC PON1 PPARA PPARD PPARG PPARGC1A PRKAA1 PRKAA2 PRKAB1 PRL PRLR PTEN PTGS2 PTH PTPN1 PTX3 PYY RARRES2 RBP4 RETN RHOA SAA1 SCD SERPINA12 SERPINE1 SERPINF1 SFRP5 SH2B1 SHBG SIRT1 SLC2A4 SOCS3 SOD1 SOD2 SPP1 SREBF1 STAT3 TBX1 TCF7L2 TGFB1 TNF TNFRSF1A TP53 UCP1 UCP2 UCP3 VCAM1 VDR VEGFA WNT5A
Column: Table_2.xlsx-Sheet1-Unnamed_1; Table_3.xlsx-Sheet1-Table_3_Topological_parameters_of_LR_and_obesity
Caption: Click here for additional data file

Genes (33): AKT1 AR BCL2 CASP1 DRD2 ERBB2 ESR1 FAAH HSD11B1 IFNG IGF1R IL1B IL2 IL6 MAPK1 MAPK3 MAPK8 MAPT MTNR1B MTOR NCOA1 NOS3 NR3C1 PIK3CA PIK3CB PIK3CG POMC PPARG PPARGC1A PTGS2 SIRT1 TNF TP53
Column: Table_4.xlsx-Sheet1-Table_4_Topological_parameters_of_Common_33_genes
Caption: Click here for additional data file

Genes (249): ABL2 ACHE ADORA2B ADORA3 ADRA1A ADRA2A ADRA2B ADRA2C AKT1 ANXA6 APP AR ASMT ATF2 ATIC AZGP1 BACE2 BAD BAK1 BAX BAZ2A BAZ2B BCHE BCKDHA BCKDHB BCL2 BCL2L1 BECN1 BID BIRC5 BLMH BLVRA BRD4 CALM1 CALR CAPN9 CASP1 CASP3 CASP8 CASP9 CAT CCNB1 CCNE1 CD38 CD3E CD3G CDK1 CDK2 CDK4 CDK8 CDKN1A CLIC1 CLPP CPSF3 CSDE1 CTSB CYLD CYP1A1 CYP1A2 CYP1B1 CYP2C19 DBF4 DHRS1 DIABLO DICER1 DNM1L DPYS DRD1 DRD2 DRD3 DUSP3 DUT EGFR EIF4EBP1 EPN1 EPX ERBB2 ERCC1 ESR1 EXOSC1 EXOSC2 EXOSC3 EXOSC4 EXOSC5 EXOSC6 EXOSC7 EXOSC8 EXOSC9 F13A1 FAAH FAP FAS FLT4 FOLH1 G6PD GABRA1 GALK1 GAN GRK6 GRM1 GRM4 GRM5 GSK3A GSR GTF2B GYS1 HHEX HMOX1 HNRNPA1 HRH1 HRH2 HRH3 HSD11B1 HTR1A HTR1B HTR1D HTR1E HTR2A HTR2B HTR2C HTR4 HTR5A HTR6 HTR7 IDI1 IFNG IFNGR1 IGF1R IL1B IL2 IL6 IRAK4 ITK KAT2B KCNK3 KCNK9 KDR LRRK2 LTA4H MAGI1 MAGI2 MAP2K2 MAP2K6 MAPK1 MAPK10 MAPK3 MAPK8 MAPK9 MAPKAPK2 MAPT MCL1 MDM2 MEF2A MKI67 MKNK2 MMP2 MMP9 MPO MTNR1A MTNR1B MTOR MYNN NAT1 NCOA1 NCOA3 NES NFKBIA NMRAL1 NOS3 NQO1 NQO2 NR3C1 NR3C2 OPRK1 PABPC1 PARP1 PAX6 PCTP PDE3B PDE4D PDE9A PGR PIK3CA PIK3CB PIK3CG PIM2 PKM PKN2 PLA2G2A POMC PORCN POT1 POU5F1 PPARG PPARGC1A PRKD2 PRNP PROM1 PRPS1 PTGS2 PTK6 RARA RARB RARG RBSN RELA RGN RORB RPA1 RPA2 RPA3 RPS6KA3 RXRG SEC13 SIGMAR1 SIRT1 SLC22A2 SLC27A1 SLC6A2 SLC6A3 SLC6A4 SNRPA SNX9 SPEN STK16 STRBP STS TBP THTPA TNF TP53 TP73 TRIM21 TRIP10 TRPA1 TRPV1 TTK TWIST1 TYMS UAP1 UNC45A UPF2 UPF3B USP14 USP19 VRK2 WEE1 YWHAB ZBTB16
Column: Table_1.xlsx-Sheet1-Unnamed_1
Caption: Click here for additional data file

Genes (10): AKT1 ERBB2 IL1B IL6 MAPK1 MAPK3 MTOR PTGS2 TNF TP53
Column: fendo-13-927576.nxml--Name; Table_5.xlsx-Sheet1-Unnamed_1
Caption: the binding of core targets to melatonin that possess a strong binding affinity ( **Table 2**)  Top 10 hub protein target list with docking resultsTP53AKT1MAPK3PTGS2TNFIL6MAPK1ERBB2IL1BMTOR

Paper: PMC9352999
